Gene lists read by software from the paper's tables and supplementary files (Rummagene). Names were converted to human gene symbols, whatever the organism studied; row order is not kept.

Genes (6): PTEN, BTG2, CASP8AP2, ARHGAP1, FAS, TGFBR2
Column: biomedicines-09-00933.nxml--Targets
Caption: with miR-210 indicate that there are certainly novel functions to explore in this direction. **Table 2**  MicroRNAs in Ewing’s Sarcoma with Oncogenic Functions?TAp73βFASCASP8AP2TGFBR2Notch1P53, BakARHGAP1BTG2PTEN

Paper: PMC8391329
